Paper: PMC9138408
Source: Rummagene, which extracts columns of genes from supplementary tables. Genes are given as human symbols even where the study used another organism, and not in the table's order.

Column: Table2.XLSX-DEG_list-ETPALL-nonETPALL
Caption: Click here for additional data file
Genes (648): ACAA2, ACCS, ACSL1, ACSL5, ACTA2, ACTN1, ACTN4, ACVR1, ACY3, ADAMTS18, ADCY3, ADGRE2, ADGRE5, ADGRG5, ADRB1, ADRB2, AGPAT3, AGTRAP, AHR, ALS2, ANGPT1, ANKRD28, ANKRD33B, ANPEP, ANTXR2, AOAH, APLP2, APOBR, AREG, ARHGAP22, ARHGAP25, ARID1B, ARPC1B, ARRB1, ASAH1, ASPH, ATG16L2, ATP10A, ATP11A, ATP1B1, ATP6V0A2, ATP8B4, AUTS2, B3GNT5, B4GALT5, B4GALT6, BAALC, BACH1, BAMBI, BCL2, BCL2L2, BCL3, BCR, BHLHE40, BNIP3, BST2, BTK, C11orf21, C1QTNF4, C1orf162, C1orf21, C21orf91, C3AR1, CABLES1, CACNA2D4, CALCOCO2, CALHM6, CARD6, CAT, CCDC57, CCL1, CCNA1, CCND2, CCPG1, CD164, CD180, CD244, CD300LF, CD33, CD34, CD44, CD55, CD58, CD69, CD74, CD82, CD93, CDC14A, CDC42EP3, CDKN2A, CDYL, CEBPA, CEBPG, CEP170, CERS6, CHKA, CHST11, CHST12, CIDEB, CIITA, CISH, CITED2, CLEC2B, CLEC5A, CLIP2, CMTM4, CNST, CNTRL, COL24A1, COMT, COQ2, CPA3, CPEB2, CPEB4, CRAMP1, CREB3L2, CREG1, CRTAP, CSF2RA, CSF2RB, CSF3R, CSN1S1, CSRNP1, CSRP2, CTBP2, CTNND1, CTSA, CTSB, CTSG, CTSS, CTSW, CUL1, CXCL2, CXCL8, CXXC5, CYB561, CYB5R4, CYBA, CYBRD1, CYRIA, CYSLTR1, CYTH4, CYTIP, CYTL1, DAB2, DAGLB, DAPP1, DENND11, DENND3, DENND5A, DEPTOR, DGKG, DHRS3, DHTKD1, DLC1, DLL1, DNAJC1, DNAJC6, DNMT3B, DOCK5, DOK3, DPEP2, DRAM1, DSE, DUSP10, DUSP3, DUSP6, DYNLT1, DYNLT5, EAF2, EDIL3, EEF2K, EFHC2, EGFL7, EGR1, ELF4, ELK3, ELMO1, EMP1, ENG, ENGASE, EPC1, ERC1, ERLIN1, ERMP1, ETV6, EXT2, F2R, FAM43A, FAM78A, FAS, FCER1A, FCGR2A, FCHSD2, FES, FGF18, FLI1, FLT3, FNDC3B, FNIP1, FOS, FOSL2, FOXC1, FOXO3, FOXP1, FRY, FUCA1, FUCA2, FXYD5, GAB3, GAD1, GALC, GALNT1, GALNT11, GAPT, GATA2, GATAD1, GATM, GBGT1, GBP2, GBP4, GBP5, GCA, GCNT1, GEMIN7, GFI1B, GJA1, GLIPR1, GNAI1, GNG7, GPR171, GPR183, GPR85, GPSM1, GPX1, GRB10, GRN, GSN, HACD4, HAVCR2, HCST, HDAC5, HDAC9, HEATR5B, HEBP1, HGF, HHEX, HINT1, HK2, HLX, HOPX, HOXC6, HPCAL1, HPGDS, HSD17B11, HSH2D, ICAM4, ICOSLG, ID2, IDH1, IER5, IFIT3, IFITM2, IFNGR1, IGFBP7, IGSF10, IL18, IL18R1, IL18RAP, IL1B, IL1RAP, IL3RA, IL6R, IMPA2, INPP4B, INPP5A, INPP5D, INSR, IQGAP2, IRAK3, IRF2BP2, IRF5, IRS2, IRX1, ITGA5, ITGA6, ITGA9, ITGAM, ITPRIP, JAK1, JDP2, JUP, KANK1, KANK2, KCNN4, KCNQ5, KDM1B, KDM4B, KIT, KLF10, KLF3, KLHL13, KLHL6, KSR1, KYNU, LAMP2, LAPTM4A, LAPTM5, LAT2, LATS2, LEPROT, LFNG, LGALS1, LGALS12, LGR5, LHFPL2, LITAF, LMO2, LMO4, LPAR4, LPCAT2, LPIN2, LRRC8C, LSP1, LTB4R, LY86, LYL1, LYN, LZTS2, MACROH2A1, MAFG, MAML2, MAML3, MAN1A1, MAN2B1, MANBA, MAP3K5, MAP3K8, MAP7, MAPKAPK2, MAST4, MATK, MBP, MCTP1, MCTP2, MEF2A, MEF2C, MEGF6, MEX3B, MFSD1, MGLL, MGST2, MICAL2, MLC1, MN1, MOB3B, MPO, MS4A3, MSRA, MTM1, MUC8, MXD1, MYCN, MYLIP, MYO18B, MYO1F, NABP1, NCAM1, NCOA3, NCOA7, NECTIN2, NFATC2, NFE2, NFIL3, NFKBIE, NFKBIZ, NLRP3, NOG, NPC2, NPR3, NT5E, NUDT7, NYNRIN, OBSL1, OGFRL1, OLIG1, ORAI3, P2RX1, P2RY10, P2RY8, PAG1, PCK2, PDE4B, PDE4D, PDGFC, PDK1, PDZD2, PDZD8, PECAM1, PHACTR1, PHLPP1, PHTF1, PIGK, PIK3AP1, PIK3CD, PIM1, PISD, PIWIL4, PLAC8, PLAGL1, PLAU, PLCB1, PLCG2, PLD1, PLEK, PLXNB2, PLXNC1, PLXND1, PMAIP1, PMP22, PNKD, PPBP, PPFIBP1, PPM1F, PPP3CA, PPP3R1, PRAG1, PRAM1, PRCP, PRDM1, PREX1, PRKAG2, PRMT2IP, PROK2, PROM1, PRR5L, PSTPIP2, PTGER2, PTGER4, PTGS1, PTH2, PTH2R, PTK2B, PTPN12, PTPRE, PWWP2B, PXK, PYCARD, PYGL, RAB20, RAB27B, RAB33A, RAB7B, RAB8A, RALB, RALGAPA2, RARA, RASD1, RASGEF1A, RASGRP3, RASSF1, RASSF2, RASSF4, RAVER2, RERE, RETREG2, REXO5, RFFL, RFLNB, RGS1, RGS18, RHOQ, RIN3, RIPK2, RNASET2, RNF125, RNF130, RNF144A, RNF24, RNFT1, RPS6KA5, RPS6KC1, RREB1, RUNX2, RUNX3, RXRA, RYBP, S100A4, S100Z, SAMSN1, SCAMP2, SCARB2, SDK2, SERPINB1, SERPINB6, SERTAD2, SESN1, SETD6, SFMBT2, SGK3, SH3RF1, SHANK3, SHOC2, SHOX2, SIAE, SIPA1, SLC12A6, SLC12A7, SLC15A2, SLC15A4, SLC16A3, SLC17A9, SLC22A16, SLC24A3, SLC25A30, SLC2A5, SLC30A1, SLC31A2, SLC37A1, SLC39A3, SLC43A1, SLC45A3, SLC9A7, SMAD3, SMAD7, SMARCA2, SMURF2, SMYD3, SNTB1, SNX2, SNX9, SORL1, SP100, SPARC, SPART, SPECC1, SPINK2, SPNS2, SPNS3, SPOPL, SPTLC2, SQSTM1, SSH1, ST18, ST3GAL1, STAP1, STING1, STK10, STOM, STX3, STX7, SUCNR1, SUMF1, SUN2, SUOX, SUSD1, SVOPL, SWAP70, SYK, SYNGR1, SYTL2, TAF1D, TAGAP, TASL, TBC1D16, TBK1, TBXAS1, TEC, TENT5A, TFEC, TFPI, TFRC, TGFB1, TGFB1I1, TGFBR1, TGIF1, THBD, THRA, TIMP1, TIPE2, TM7SF3, TMEM106A, TMEM156, TMEM184B, TMEM220, TMEM64, TMT1A, TMX4, TNFRSF10B, TNFRSF1A, TNFSF13, TNFSF13B, TNFSF4, TNRC18, TNS3, TP53INP1, TPBG, TPM4, TPP1, TPSAB1, TRAK1, TRIB1, TRIM58, TSHZ3, TSPAN13, TSPAN32, TSPO, TST, TTC3, TTC7B, TYROBP, UBA7, UBR5, UPP1, VAMP3, VAMP8, VCL, VIM, VWF, WDFY1, WDFY4, WDR41, WT1, XBP1, XYLT1, YPEL2, YPEL3, ZBTB16, ZBTB20, ZBTB46, ZBTB8A, ZCCHC14, ZCCHC24, ZDHHC14, ZEB2, ZFHX3, ZFP36L2, ZMIZ1, ZMYM6, ZNF114, ZNF185, ZNF267, ZNF333, ZNF467, ZNF608, ZNF618, ZSCAN12, ZYX

Column: Table2.XLSX-DEG_list-ETPALL-nonETPALL_1
Caption: Click here for additional data file
Genes (579): AADAT, ABCC10, ABI2, ACOT7, ACP6, ACSL3, ACVR2B, ADA, ADAM33, ADAMTS17, AEBP1, AHI1, AJAP1, AKAP12, AKAP7, AKR1B1, AKT3, ALDH1A2, ALG14, ANAPC15, ANKFN1, ANKH, ANKRD50, ANTKMT, ANTXR1, ANXA5, AQP3, ARHGAP29, ARHGEF26, ARL3, ARL4C, ARMCX2, ARPP21, ASF1B, ASIC1, ASPM, ASRGL1, ATM, ATP11B, ATP8A2, ATPAF1, AURKB, BACE2, BAG2, BAG3, BATF3, BCAT1, BCL11B, BCL2L11, BCOR, BEX1, BEX2, BEX3, BICDL1, BIRC5, BLVRA, BMPR1B, BRD3OS, BUB1, BUB1B, C12orf57, C14orf39, C17orf67, C8orf82, C9orf40, CACNB3, CAMK1D, CAMK2D, CAMK4, CAPN2, CAPSL, CBX1, CCDC136, CCDC138, CCDC34, CCL28, CCNA2, CCNB1, CCNB2, CD1A, CD1B, CD1C, CD1D, CD1E, CD247, CD27, CD28, CD3E, CD3G, CD5, CD6, CD8A, CD8B, CDC20, CDC25B, CDC42BPA, CDCA2, CDCA3, CDH2, CDK1, CDK2AP2, CDK5RAP3, CDKN3, CELF5, CENPA, CENPE, CENPF, CENPM, CENPO, CENPV, CEP126, CEP55, CHCHD7, CHFR, CHI3L2, CHRNA3, CHRNA9, CHST2, CIBAR1, CKAP4, CLGN, CMTM8, CNPY4, CPVL, CR1, CR2, CRIP1, CTHRC1, CX3CR1, CXADR, CYP2R1, CYP2U1, CYP4V2, DAB1, DBN1, DCHS1, DDX11, DENND2D, DEPDC1, DGKA, DGKE, DHCR24, DHX30, DIAPH3, DIPK1A, DLG3, DLGAP5, DNAAF9, DNAJA4, DND1, DNTT, DOCK9, DPY19L2, DSG2, DTX1, DTX3, DTYMK, DUSP16, DUT, DYNC2I2, DYNLT2B, E2F2, E2F5, E2F7, E2F8, ECHDC2, ECT2, EDEM1, ELOVL4, EMC9, EML4, ENAH, ENO2, EPB41L2, EPB41L5, EPHB6, EPHX2, ERAP1, ESCO2, ESPL1, ETS1, EXT1, FA2H, FABP5, FADS3, FAM110C, FAM111B, FAM120AOS, FAM149A, FAM169A, FANCI, FAR1, FAT1, FBLIM1, FBXO25, FBXO5, FCGBP, FGFR1, FGR, FKBP14, FOXM1, FRMD6, FSTL1, FXYD2, FYB1, FYN, FZD6, GALM, GALNT2, GALNT6, GATA3, GCH1, GCHFR, GCSAM, GFI1, GIMAP6, GINS2, GJC1, GLB1L3, GLCCI1, GNG4, GPRASP1, GPRASP2, GPX7, GRAP2, GRK5, GRSF1, GSDMB, GSTM3, GTSE1, GUK1, GXYLT2, H1-3, H2AC25, HDAC4, HDDC2, HDGFL3, HEG1, HELLS, HES1, HES4, HHIP, HIVEP2, HJURP, HKDC1, HMGB3, HMGN5, HMHB1, HNRNPLL, HOXB2, HRK, ICOS, ID3, IGF2R, IGFBP5, IL15, IL4, IL4R, IRX5, ITGAV, ITK, ITPR3, JAKMIP1, JAM3, JMY, JPH1, KCNA3, KCNK1, KCTD3, KIAA1958, KIF11, KIF14, KIF15, KIF18B, KIF20A, KIF23, KIF2C, KIF3A, KIFC1, KLF12, KNL1, LAMP3, LCK, LCT, LEF1, LETM1, LIG4, LMO7, LPAR6, LRP4, LRP6, LRRC1, LRRC34, LRRCC1, LZTFL1, MAD1L1, MAD2L1, MAD2L2, MAFB, MAGED1, MAL, MAP1A, MAP3K20, MAP9, MARCHF1, MARCKS, MCM10, MCUB, MELK, MELTF, MFHAS1, MGAT4A, MKI67, MKRN3, MLLT11, MME, MND1, MNS1, MOCS2, MORC4, MPP7, MT1F, MTA3, MTFP1, MTMR2, MTUS1, MTX3, MYEF2, MYH10, MYO1B, MYO7B, MYT1L, NANP, NAP1L2, NAP1L5, NAT14, NAXD, NCAPG, NCAPG2, NCKAP1, NDC80, NDN, NDST3, NEIL1, NEIL3, NINL, NKD2, NLGN4X, NMT2, NOTCH3, NOVA1, NSD2, NT5DC2, NUDT11, NUF2, NUSAP1, NXPE3, OGN, OSBPL5, OXCT1, PABPC1L, PABPC4L, PALLD, PARD3, PAWR, PBK, PCDH9, PCGF5, PCNX2, PCSK5, PDSS1, PELI1, PELO, PEX5, PEX5L, PFKM, PGAP1, PGGHG, PGM2L1, PHGDH, PIGZ, PIK3R3, PITPNM2, PKIA, PLCG1, PLEKHA5, PLEKHA8, PLEKHG1, PLEKHG4B, PLXDC1, PLXNA1, POGLUT3, PON2, POU2AF1, PPA1, PPARD, PPP1R1C, PPP2R1B, PRDX2, PRKCA, PRKD3, PRMT7, PRPS2, PRTFDC1, PSAT1, PSRC1, PTCRA, PTPN3, PTPRD, PTPRM, PUDP, PVRIG, PXDN, PXYLP1, QNG1, RAB15, RAB38, RAB3IP, RAD51, RAD54L, RAG1, RAG2, RALGPS1, RANBP2, RAPGEF5, RAPH1, RASGRP1, RB1, RBFOX2, RCAN1, RCBTB2, REC8, REEP3, REG4, RELL2, RGPD5, RGS10, RHOC, RHOU, RHPN1, RIMS3, RIPK4, RNF150, RNFT2, ROBO1, RORC, RPL39L, RRAS2, RRM2, RTKN2, RTL6, RTL8C, RUFY3, S100A10, S1PR1, S1PR3, SALL2, SBK1, SCAI, SCD, SCD5, SCN2A, SCN3A, SCN9A, SDCBP, SELENOW, SEPTIN9, SERHL2, SERPINF1, SESTD1, SFXN1, SGCB, SGO2, SGPP1, SH2D1A, SH3TC1, SHISA2, SHQ1, SIT1, SIVA1, SIX6, SKA3, SKAP1, SLAIN1, SLAMF1, SLC16A1, SLC16A10, SLC1A4, SLC23A1, SLC36A4, SLC41A1, SLC44A5, SLC4A8, SLC7A3, SLFN5, SLIT1, SMC2, SMPD3, SMYD2, SNTB2, SORT1, SPOCD1, SPOCK2, SPRED2, SQOR, SRPK2, STAG3, STARD4, STXBP1, SUCLG2, SUSD4, SYNE2, TANC1, TBC1D4, TCEAL9, TCF19, TCF7, TCFL5, TDRD9, TDRKH, TENM1, TFAP2C, TFDP2, THEMIS, TJP2, TMEM107, TMEM131L, TMEM14A, TMEM237, TMSB15A, TMSB15B, TNRC6C, TOP1MT, TOP2A, TPD52, TPO, TPX2, TRAT1, TRIM41, TRIM59, TRO, TROAP, TSHR, TSPAN2, TSPAN7, TTC16, TTK, TUBB2A, TUSC3, UAP1, UBASH3A, UBE2C, UBE2E3, UBE2T, VANGL1, VANGL2, VASH2, VAT1, VCF2, VIPR2, WBP4, WDR54, WNK2, XG, ZAP70, ZBTB10, ZNF101, ZNF107, ZNF286A, ZNF354C, ZNF415, ZNF423, ZNF518B, ZNF57, ZNF682, ZNF711, ZNF83, ZP1, ZWINT

Column: Table4.XLSX-ETP-ALL_specific_complexes-Genes
Caption: Click here for additional data file
Genes (99): ACTA2, ACTN1, ACTN4, ADRB1, ADRB2, AHR, ARHGAP22, ARID1B, BACH1, BCL2, BTK, CABLES1, CCND2, CDKN2A, CEBPA, CITED2, CTBP2, CTNND1, CTSA, CTSG, CUL1, DLL1, DNMT3B, DUSP6, EAF2, EGR1, ELK3, ELMO1, EPC1, FAS, FOS, FOXO3, GCA, GEMIN7, GFI1B, GNAI1, GSN, HCST, HDAC5, HGF, ICAM4, IDH1, INPP5D, INSR, IQGAP2, ITGA5, ITGA6, ITGA9, ITGAM, JAK1, KSR1, LAT2, LGALS1, LMO2, LMO4, LYN, MACROH2A1, MAML2, MAML3, MAP3K5, MAP3K8, MXD1, NCOA3, NFKBIE, PDE4D, PIGK, PLCB1, PLCG2, PLXND1, PPP3CA, PTK2B, RASD1, RIPK2, RREB1, RYBP, SCAMP2, SERTAD2, SH3RF1, SMAD3, SMARCA2, SNTB1, SNX2, SPTLC2, SQSTM1, STX3, STX7, SWAP70, TBK1, TFPI, TGFB1, TGFBR1, THRA, TIMP1, TNFRSF1A, TNFSF13B, TRAK1, TSHZ3, VAMP3, VAMP8

Column: Table4.XLSX-non_ETP-ALL_specific_complexes-Genes
Caption: Click here for additional data file
Genes (60): AKAP12, ASF1B, ATM, BCOR, BEX2, BIRC5, CCNA2, CCNB1, CD247, CD28, CD3E, CDK1, CENPM, CXADR, DHX30, DNTT, E2F5, ERAP1, ESPL1, ETS1, FGR, FYN, GINS2, HDAC4, IGF2R, ITGAV, ITK, ITPR3, KIF11, LCK, LEF1, LIG4, LMO7, MND1, MOCS2, MPP7, MTA3, NCKAP1, NEIL1, NOTCH3, PARD3, PAWR, PLCG1, PLXNA1, POU2AF1, PPP2R1B, PRKCA, RAD51, RB1, REC8, RHPN1, S100A10, S1PR1, SGCB, SMC2, STAG3, SUCLG2, TOP2A, TUSC3, VANGL2

Column: Table6.XLSX-Altered_complexes_in_ETP-ALL-Genes
Caption: Click here for additional data file
Genes (24): ANXA2, APP, APPL1, CD9, CTBP2, CTSG, DNTT, EGR1, EPC1, FKBP5, HGF, HOXA9, IKZF2, ITGA9, LEF1, LGALS3, PRKAR2B, PTCH1, RASD1, RPS4Y1, TCF4, TFPI, TNFSF13B, TSHZ3

Column: Table9.XLSX-MCC-node_name
Caption: Click here for additional data file
Genes (62): ANPEP, AREG, BAMBI, BCL11B, BEX3, BHLHE40, CCL1, CD33, CDH2, CPA3, CR2, CTBP2, CTHRC1, CTSG, CXCL2, CYTL1, DNTT, EGR1, EPC1, FABP5, FCER1A, FOXC1, FZD6, GAD1, GATA3, GJA1, GRB10, HES1, HGF, HOPX, IGFBP7, IL18RAP, IL1B, IRX1, KIT, KLHL13, LEF1, LGR5, LOC102723407, LPAR6, MPO, MS4A3, NOG, NT5E, PDGFC, PPBP, PROM1, RAB27B, RAB7B, RCBTB2, RGS1, SDCBP, SUCNR1, TCEAL9, TFPI, TNFSF13B, TNS3, TPSAB1, TUBB2A, UBE2E3, VANGL1, ZBTB16

Column: Table8.XLSX-Gene_list-elements
Caption: Click here for additional data file
Genes (100): ANPEP, AREG, BAMBI, BCAT1, BCL11B, BEX3, BHLHE40, C1QTNF4, CCL1, CD33, CDH2, CPA3, CR2, CTBP2, CTHRC1, CTSG, CXCL2, CYTL1, DNTT, DOCK5, DYNLT5, EDIL3, EGR1, EMP1, EPC1, FABP5, FAM43A, FCER1A, FOXC1, FZD6, GAD1, GATA3, GIMAP6, GJA1, GPR171, GRB10, GXYLT2, HDDC2, HES1, HGF, HOPX, HOXC6, IGFBP7, IGH, IL18RAP, IL1B, IRX1, ITGA9, KIT, KLHL13, KYNU, LEF1, LGR5, LPAR6, LPCAT2, MAL, MAN1A1, MCTP2, MN1, MPO, MS4A3, MYEF2, MYO18B, NOG, NPR3, NT5E, OBSL1, OLIG1, PDGFC, PLEKHA5, PPBP, PRDX2, PROM1, PTH2R, RAB27B, RAB7B, RASD1, RCBTB2, RGS1, SCN3A, SDCBP, SLC24A3, SPINK2, SUCNR1, SYNGR1, TANC1, TCEAL9, TENT5A, TFPI, TNFSF13B, TNS3, TPBG, TPSAB1, TSHZ3, TUBB2A, UBE2E3, VANGL1, ZBTB16, ZNF185, ZNF711
